Paper: PMC5571515
Source: Rummagene, which extracts columns of genes from supplementary tables. Genes are given as human symbols even where the study used another organism, and not in the table's order.

Column: JCMM-21-2068.nxml--Protein_name
Caption: ECs. HCMECs were treated with or without HP and subjected to immunoprecipitation with an anti‐PP**1**  Identification of HP‐induced PP1‐interacting proteins in endothelial cellsPAI1DJB11SPI2ANM2ILF2GNAT2SERPINB9ADRM1S1PR5SIASK1C19ADRB3PGK1ADAM5
Genes (8): SERPINB9, PGK1, GNAT2, ADRM1, ILF2, ADRB3, S1PR5, SERPINE1
